Source: Rummagene, which extracts columns of genes from supplementary tables. Genes are given as human symbols even where the study used another organism, and not in the table's order.

Genes (1696): EHF, BOK, ADAM22, SH3GLB2, LPAR3, CNTNAP2, ACTG1, CALCR, HSD11B2, ANGPT1, LINGO2, FZR1, ACO2, CELSR1, RNF186, FAM110C, TYRO3, AKAP13, SDC3, FXN, KCMF1, MRPS28, EHMT1, GRM3, PPIAL4C, KCTD15, SLC39A10, HMGN2, SMIM20, JMY, FOXI3, GUCY2C, CERS1, GARNL3, IGSF9B, MTHFD1L, RASIP1, CSNK1G3, RAI1, FBRSL1, CSPG4, PRR36, C16orf78, SUMO3, CHST7, FAM131A, FKBP5, FBXO7, EFNA3, MAD1L1, BTAF1, STK32C, DNER, TSN, SP1, RPRM, ZNF692, FHIT, RGMA, KCNH2, GPC1, NOS1, RYR1, RGS1, DDX56, SLC38A6, PSD3, ARHGAP1, EBLN1, AQP7, C5orf58, SMAD2, PLCG2, DPH6, CYB5A, ANKRD33, UXS1, GSG1, PTPRG, SLMAP, ZNF598, FBRS, ALG10B, MIS18A, TCP11, SPRY2, TUBB3, INSL3, COL18A1, NKAIN1, RRP15, STT3B, GPD2, FOXO3, RPS23, WFIKKN2, SEMA3G, IRS1, CA4, MRPL27, COLGALT1, GLT8D1, GPR146, PIK3IP1, CAND2, SNAI1, PYGM, KIF26A, SEC23A, CASZ1, MYOZ1, TENM3, ADGRV1, FLRT1, ISCA2, INSIG2, BHLHE41, FOXK2, QSOX2, ZNF827, RBM4B, CD9, ETV6, TMEM242, GRIK2, CLEC16A, NUDCD1, FGD6, BIN1, WWC2, SS18L1, CALM2, MAP7, ACVR2A, PWP1, MAPK9, CHMP6, SLC30A10, LRRN4, CTBP2, CETP, CWF19L2, C1orf216, MAB21L1, PNLDC1, IMPA1, SMOC2, CCL25, PCDHB1, BNC2, VAMP3, JADE1, PRKCG, GRID2, TMEM225B, LRRC8D, PLXNB2, TGOLN2, CD276, MFN2, SEC22A, COL16A1, ESPNL, MYO18A, TMEM52B, RIPOR2, TRIM33, CCNI, HAPLN1, RASL11B, MMP9, FIBIN, SYN3, THOC2, ABHD16B, UNC93B1, CHD9, KDM4B, COA1, LMBRD1, MAML3, C1GALT1C1L, PIK3CB, PLEKHH1, VWC2, PTCH2, RBM26, FOXN3, LTBP4, LRP4, MMP17, GRAMD1B, H1-10, SPR, AGPAT4, TERT, ZNF326, ZWINT, ABCA1, KIF17, EXTL3, OPCML, TRIM2, MTFP1, RASD2, FOXO1, RGL3, FRAS1, ALPP, SLC6A12, NME6, SCN5A, AKAP12, MFAP2, VSTM2L, TEX13A, FANCL, SBK1, HHIPL2, ARK2C, TIMM50, PLPP7, MBNL2, ALPI, SYTL3, ZDHHC22, C16orf82, SLC2A1, SGMS1, FGD4, STARD8, ASB4, LDB2, ZMYM4, GNA12, DENND2B, DNTT, CYP1A2, NHSL3, CACNA2D2, SDK2, MAPK8, ATP11A, FGD3, IPO7, CPEB2, FOXB1, SPN, ICE1, POMC, P2RX4, SLC46A2, GORASP2, QSOX1, HES3, SERAC1, TLX3, BUD13, SOX2, ADGRL2, ARHGAP22, G6PC3, VRTN, TMEM184B, SDHAF2, TLR5, PABIR1, ARHGAP12, BTBD16, COBL, SLC2A3, C5orf47, GRIK4, MAPKAPK5, SUN1, ARC, BRPF1, FBN3, NOTO, SLC12A5, FMNL3, SOWAHB, DTNA, SERINC2, TRAF3IP3, GDI2, CTNNBIP1, SMIM23, DAB2IP, ZNF717, ARL4A, PHAF1, SH2B2, CELSR2, TENT5B, MTA3, LHFPL2, PGAM1, PLA2G4E, SMIM18, HMGN4, MMP12, SLC6A11, LRRC20, RAPSN, SPECC1L, SMTNL2, JDP2, SNU13, AMER3, ADORA3, ISYNA1, NUDT4B, TLL2, RNF6, NOVA2, SLC1A7, CD226, DRC4, PAX4, RPGRIP1, MINAR2, RNASE12, SRF, MYT1L, MAST2, DNASE1, ITGA6, SRSF5, FZD5, ABLIM2, EXOC1, RAB35, PAPOLA, NEFH, OAZ2, PRRC2B, SCOC, RDH14, TRIO, LONRF2, MSI2, RND2, TKT, MB, EPHA8, ESRP2, ARID5B, RPS16, RPL37A, PCIF1, GPR68, PRPF40B, CUEDC1, GPR176, VMA22, MAT2A, CIBAR2, TMEM235, CAVIN4, SP8, KCNK5, GAP43, GNS, AHCYL2, MYH9, ITGB1BP1, EIPR1, FBXO41, ATP10B, PIMREG, ADGRA2, AGK, MRC2, SLC35D3, ATP6V0C, MEOX1, RRAGC, ST3GAL2, GABRP, CDCA7L, RTL5, JAKMIP1, NEUROG2, SULT2B1, NBL1, STOML3, HTATIP2, CIB2, TRIL, IGFBP7, ODF1, BAG3, GALR3, BCOR, DDX18, TRPV4, ISCA1, NRXN2, FGFR3, NAALADL2, CMTM4, SLCO5A1, ZIC3, CCDC112, GLI2, TBX18, VSNL1, RFX7, ALOX5AP, CMTM6, RAPGEF1, NPM2, EPHA4, ZNF467, MTCL3, PTPDC1, MRPL48, LMX1B, SLC66A1, IGDCC4, MCHR2, BHLHE40, STMN3, PALD1, LDLRAD2, MT4, CD180, COTL1, SMIM1, ETV1, ATG16L2, DAPK1, MCM5, WSCD2, TFDP1, ZNF608, KLF1, C2CD3, ITLN2, LMX1A, ZNF81, FGF6, C1GALT1, TOX, NTPCR, PNKD, TMEM121B, CBX7, GCOM1, SEMA3E, ASGR2, B4GALNT4, BUB1, PHLDA1, GINS2, CCL17, HPCAL4, HUS1B, CDHR3, SKIC8, UTF1, PLEKHA6, CTNND1, TSSK6, GMCL2, TIMD4, USH2A, G2E3, SPACA5B, ABHD12, HCN4, SLX9, AKAP7, DDB1, FEM1B, FAM124A, CSRP2, NOLC1, VAV2, CDH17, PHACTR2, MALSU1, TERF1, ZNF77, C5orf46, FSCN1, HSPB7, KIF5B, SMIM12, DENND3, SLC7A8, SPDEF, ODAPH, MMD, MFSD2B, URM1, STC1, IFRD1, CAPN9, MCHR1, TNFRSF13C, BCAM, PDZD4, SORBS2, KCNK12, EXT1, RBPJL, NCOR2, CENPT, STEAP3, DTNB, SETD6, TALDO1, TFCP2L1, SPOCK3, UBE2H, KRT80, CDK5R2, SALL1, EFNB1, ARHGAP8, GLI3, ACO1, TCF7L2, TRMT61A, CELSR3, TMEM11, COQ8A, RCN3, WDR5, ARMH4, GJA1, LRBA, CDK5RAP3, GRIN2C, CYB5D2, SLA2, RAP1GAP, HS6ST1, ZC3H3, CIROZ, PMM2, SP4, HECW2, SHB, USP28, RPN1, TNFRSF1A, HGD, WDR25, MCFD2, FLNA, HDHD5, LAMA2, JAKMIP2, GRHPR, SHISAL2B, C5, MMRN2, SH3BP4, STING1, UBB, WWC1, ZNF512B, CARHSP1, ORC4, PDE7A, GARRE1, PRR16, KANK4, VWDE, BRI3, AMHR2, TOMM7, SHCBP1, FSCN2, PPIF, USP22, MAGEA1, CD1D, ABCG2, C22orf42, DCTD, NBPF1, MDH1, ROR1, GRK7, MPND, CYP11B1, TMOD2, DAZAP2, CARM1, ASL, PKP2, CRYGB, KLF2, TSPEAR, KCNQ4, CASKIN1, CEMIP2, NLGN4X, PJA1, TBCEL, MYBL2, RPL29, MDFI, MGST2, BANP, ADA2, KCNMA1, CORO1C, SNAP29, SHCBP1L, PHLPP1, NKX6-2, SH2B3, ANKFY1, SETX, TOR3A, ADPRHL1, NUFIP1, OTOS, PCDHAC2, TNNC2, MLPH, AJM1, PTGS2, TJP2, RPL9, RRP12, TOB1, SYNJ2, BCL2L10, NCOA2, LRIG1, MYO7A, CHRM4, PEMT, WNT11, ARX, RHO, DZIP1L, MCRS1, SLC45A3, KDM5C, EPHX1, ZNF354C, CHAC1, TXLNG, UNC13D, HTR2C, ABHD2, CAVIN1, TRAPPC9, MFGE8, EFCAB10, OR1F1, OR6S1, PTPN23, LHFPL4, FAM161A, LRRC47, CD200, PSAT1, CCNE1, SPSB1, BCAT2, RHBDL3, RPL7, DPPA5, NSUN6, PLXND1, AP3M2, ATP6V1C1, CEBPG, ZNF557, NKX3-2, SHISA2, NALF2, CBS, SIPA1L1, BBX, PHC1, ASF1A, MYO10, PARVG, SARAF, SMIM5, EPHA3, CIDEA, DDIT4, TRPC7, GPR161, CDK2AP1, PEG10, LRRC3B, TUBB4A, LIN28A, DROSHA, NDUFV2, NEK10, ADPRS, SEMA4D, DNAJA2, ATG10, NFASC, CSNK1G1, RIMS2, RNF223, DMXL1, DDX43, ZFYVE28, PARD3, CDK17, VDAC2, ARFGEF1, STAC, HAAO, BYSL, B3GALNT1, SERPINA9, IRF2BP2, TBR1, OGDHL, ADAP1, SLC2A7, KCNS3, BBC3, GRIP1, GOLPH3, DPPA4, GIPC1, RPL32, MRPL46, ASGR1, GFAP, TRAPPC3, RHOG, ETV3, MYH2, TMEM38B, NR5A1, C1QTNF7, ZNF486, ATOH1, CACNA1I, OSR2, PTP4A2, ASS1, OAZ1, SRSF10, RGS8, ITGB5, FAT3, CDKN3, SNURF, SEMA4B, GOLGA6L7, ANP32E, FNDC11, SOX8, TMPRSS2, LLGL2, SERPINE3, PLPP3, MYOZ2, IL22RA1, KDELR2, ARAF, GPC6, ST8SIA3, C11orf87, ABHD5, CASTOR2, NBAS, PTK2, SCAND1, TEX35, RPP40, TET1, ZFP36, MSL1, SAMD9, CACNG8, NAT16, CAMK1G, BHLHA9, ZRSR2, NTMT1, SSBP3, LACTBL1, FAAP20, RANBP2, SMARCA1, SOBP, ZNF483, GPR31, HMGA1, FNDC3B, CCNP, FAM181B, BAIAP2L1, TMEM240, NDC1, COL13A1, MAMSTR, SPMIP3, SMIM10, PCDH18, ZNF518B, TPGS1, ZNF397, HTR1B, NDUFB7, PLPP1, C10orf105, SRPK1, BAZ2A, SCARB1, TM2D3, SLC45A4, CCDC90B, RASD1, DOLPP1, UBE2O, MAPKAP1, CROCC, TRAK1, CDC42BPG, NUP210, SDHAF3, SNX8, PTPA, FAM156B, BUB1B, COL4A4, PPP1R15B, PIF1, PRAM1, SLX4IP, FAM221A, PLXNA1, ADSL, VPS13A, OCSTAMP, QTRT1, ATP5MC2, RAD51B, SPRY1, SCFD1, C12orf42, SERPINH1, PLEKHG6, LEP, ELP3, ANGPTL2, SLC30A7, DNAJC13, B3GALT1, PHF21B, HK3, SLC29A1, LBR, RAPGEF6, INPP5D, CTDSPL2, TP53INP2, TLE1, IGF2BP1, ANO2, DNAJB12, DCSTAMP, ATP5PF, BAIAP2, RPL13, GRHL2, NDST1, TUBB2A, LAMA5, SLC47A1, WNT5A, GMPR, UNC80, CBX4, EMP1, OVCH1, RAI14, TGFA, RAB15, CFAP144, FLRT3, GDF1, ANKRD2, DNAJA1, GOSR2, TINAGL1, STARD13, TMEM161B, OSGIN1, APP, PTPRF, PSAP, BEND3, C7orf25, CYP26A1, NCS1, DENND2A, LRRC61, CHN1, PHLDA3, PTPRZ1, PLAAT5, PRF1, EPB41L4B, SERTAD1, FAM186A, ZCCHC3, GLRX3, AFF1, MYOF, KLF9, ZCCHC24, SEMA3A, B3GAT2, COXFA4L2, IDNK, CDK5R1, TRPS1, CHRNB4, EMP3, STAT5A, DHRS2, FKTN, SLC44A5, EXD3, SRC, FNDC3A, CAMKMT, SNX12, CMTM7, ESR1, ZFP36L2, PI16, GRIN2D, SLURP1, MTRFR, KLF6, PIM1, PLLP, KBTBD8, GFI1, PGBDF, ONECUT1, SYT10, MLKL, CREB3L1, TRIB1, NAALADL1, MED28, WDR38, PWWP2B, CCR4, BAG5, CHST9, GFM1, HSPA6, WWC3, RAB11FIP1, TMSB4Y, MRGBP, ZBTB20, FEZF2, PCP4, ZNF519, DNASE1L2, SFN, SIM2, ATP2B4, DCAF17, TMEM132E, CDC6, LATS2, LIPC, ACADM, HS3ST5, RND1, CLDN17, P2RY6, TBC1D22B, SLC38A8, CACNG7, CALML4, VASH2, CPA2, LGALSL, ADORA2B, ALOXE3, SEMA4F, TMEM64, EPB41, PRMT3, CRB2, ZHX2, GTF3C1, TNS3, PREX1, GJB1, ZFP36L1, TPPP3, BMPER, EFNA5, TGDS, FER1L5, POLR3H, LZTS2, ZNF395, SLC22A23, ZP3, LBP, PTGER1, SASH1, GDF6, CXCR3, SH3GL1, SNX29, SEMA6B, ZC3H12C, OPRD1, PLOD1, PAWR, HAS3, PCSK2, RCC2, CLDN15, FAM43A, ABCC12, VPS26C, HDAC8, CASP9, WDR36, ENDOU, DSTN, POM121, IMPA2, CHM, DNAAF5, TMEM132B, ZNF771, KITLG, MYL9, IDO2, BCL11B, NCOA5, MYO6, PPP6R2, NDUFS5, NUDT16L1, RMI2, ANGPTL8, CWC22, ARFGAP3, B3GNT7, UBIAD1, PPP1R16B, FAAP100, SFXN5, FOXJ2, SPEF1, TEAD4, GSE1, DCAF5, WDR7, LRCOL1, SDS, WBP1L, KEAP1, LTV1, SOCS3, WAPL, PCDH11X, CDAN1, PWWP2A, PVRIG, RORA, ABCC4, DDX10, NCF1, ETV5, GRB7, DNAJC11, ECM2, KIF1A, SLC22A12, LGMN, SHOX2, FBH1, LMTK3, ENGASE, FLT1, MPZL1, OR2V2, RFPL4B, EYA1, GOLM1, CHRM5, ARMC12, POTEF, PTPRQ, PRICKLE3, ANKRD9, TRAM1L1, ABI3, INTU, COL5A2, IER5, GTF3A, RPUSD1, THRA, ARHGEF10L, PRPF18, BTG2, ZNF157, MTIF3, CLDN10, ZDHHC21, CFAP126, TRIM8, CCSER2, CD101, NMNAT2, FEZF1, MMP16, GPR3, ARAP1, HMX3, CAMSAP1, TNRC6B, LRP2, CLCN4, MRPS33, CMA1, SFMBT1, TEX44, PRB2, TRIM77, MOB4, ELMO1, OLFML2A, SUSD2, KPNA2, IQSEC1, TBX20, DCAF12L1, NOS3, PTAFR, MRTFA, BHLHA15, ARSA, CCNJL, POLI, TLK2, DLK1, RGS3, FCSK, MRPS18A, NGDN, PTRHD1, SLC5A9, FGFRL1, AXIN2, JPH3, DGKI, HHIPL1, DUSP5, CAPZA3, STX1A, EFCAB11, PRDM14, POMZP3, SMAD7, ZNF487, PNMA2, TMEM132D, ONECUT2, COX11, LHFPL7, HERPUD2, MEPE, TGIF2-RAB5IF, IL34, TXNDC2, CDX1, CDC25A, DNAJB6, DDX39A, RGS17, FTH1, DPY19L4, LAMB4, RALGDS, CPD, ADA, UQCC4, SUPT20HL1, GRIA1, FGF18, ASIC2, CDC42EP1, MINDY2, CTH, PAPSS2, BRF1, FGFR2, ZBTB14, MYO1E, CALML5, GPRIN1, AKNA, NBPF8, CCDC148, CENPM, FBXO21, ZNF777, BIRC2, SLC29A4, CAMTA1, HNRNPA2B1, IL40, NR6A1, PGS1, CHSY1, PTPRS, DYNLRB1, DSN1, TOP2A, GJC3, ARFGEF2, TMEM88, EIF2AK2, PALM, CSMD3, RHPN1, CDH22, RAB14, ANKRD26, KDR, WNT7B, CNTLN, RNASE2, PNKP, BRINP1, CCM2L, MYZAP, CHRNA4, CAMSAP3, SYNDIG1, ZBTB7B, HAPSTR1, CCDC85C, NDRG3, GLDC, UGP2, PCDH1, TFAP4, PLEKHA2, MARCKS, NRTN, LMNB1, ELAC2, EPHX3, MAP3K7, HPS1, FAM163A, PTGIS, ATF7IP, LRRFIP1, GFOD1, IL17RD, C16orf96, ZFAND3, RIT2, ARL14EP, SETD1B, SORL1, SYNE2, RELT, EHD3, DUSP1, AFG2A, LRRK1, DYSF, DEGS2, SHMT2, HSPA9, HS3ST4, UROD, TMEM17, TYW1B, FABP6, FAM81A, CAPN11, NOS1AP, STON1-GTF2A1L, SLC45A1, ZNF648, UPK3A, NAP1L1, OTOF, SRRM3, APC2, FSIP1, USP18, BEST1, NPY, KIF13A, BUB3, RASGEF1B, DNAI2, NRP2, UBAC1, DEPDC1, NHLH1, OPN1SW, KIF4B, PBX1, SLC22A31, SLC38A9, ABHD11, MRO, PPIAL4G, ITFG1, IFITM3, STX11, ZFP64, GRIN3B, HSPB1, HSP90AB1, CHKA, IGF2BP3, KICS2, ZBTB38, CABP7, NSUN7, BTBD3, XRCC5, ZNF532, ZNF217, ADGRB1, HSPG2, NPHP3, PKNOX2, CCNG1, DHX9, RAX, CDC42SE2, NFXL1, NPAS1, HS3ST2, SPNS3, CELF5, SLC6A7, EEF1A1, PTBP1, SLC7A5, CD247, KCNC1, CNTN2, KCNH8, PDZD8, OVOL2, ARID1A, FST, SDR42E1, KRT14, MESD, SPDYE1, SACK1D, ZNF438, KIF23, BICD1, PDE10A, ASAP1, EIF4H, CLEC18B, RPS29, BMF, LHPP, BRINP2, CLMP, TPP2, KLHL29, SPTBN5, PSRC1, CDCA7, LOXL4, FBXW10B, SYT13, PLEKHG4B, FBXL17, MN1, PRMT2IP, KRTAP5-11, MSANTD1, POLR1G, SERINC5, TSHZ3, GRAMD4, WSB1, IRAK1BP1, LDB3, SESTD1, KCNG1, FGFR1, SMAP1, ALPK3, MDM4, CMAS, GBX2, CLK3, TEX26, DBP, LRP5, SHISA5, SLC1A3, OR4D9, PHF2, MARK2, STK40, BRF2, CXCL12, HACE1, PLEKHA5, CALML6, FHIP1A, FLYWCH1, GAGE10, GPR52, PTPRJ, FGD2, ST6GAL1, SATB1, RPS21, PTPN3, USO1, STRN, ZNF407, INSR, NDUFC1, PPM1F, CFAP90, PRSS8, XPO1, ANXA3, NAT10, SULF2, STX2, PIK3CD, ANO8, GRID1, MDGA1, NHSL2, DOK5, SGSM1, NCAN, DIP2B, MRGPRD, THAP4, BCAS4, LRFN3, EGR2, MID1, SAE1, TNS1, MCF2L, NYX, TREH, HRK, NR5A2, MAN2A1, CMYA5, SAR1B, FMNL1, AOC1, EVL, CYP8B1, TOB2, GPR153, CYP2W1, SLC28A1, COL5A1, HIC1, RUNX2, SLC6A6, EGFR, RREB1, SLC19A1, TACR2, ESRRB, DPM2, ODAD2, EPS15L1, GRIK3, UTS2, CSNK1E, CWC27, SLC5A10, MYLK2, ZBTB43, KCNC3, SIPA1L3, MAGEB17, ZNF687, ANO10, ADGRL3, ZNF778, P2RY14, ADK, CXXC4, EVPL, GPATCH8, LRRC4B, WDPCP, AGMO, RSU1, MAP2, GNL3L, XKR9, KCNB2, HSPB8, CSNK2A1, SFRP5, SLC25A10, RNF220, TMPRSS5, SDK1, PPL, C19orf12, JRKL, ZNF423, LMNTD1, ARMC9, DPF1, GFPT1, CSMD2, AEBP2, GINS1, FGF1, TMEM131L, F2RL2, PRKCH, MRAP, WIZ, CES4A, TTL, NFATC1, AHNAK, SMARCA2, TMC3, CDH18, CD83, SNTB1, SKP1, USP9X, ACOT11, WNT7A, NPFF, BEND7, AMZ1, RCHY1, MKNK2, MMUT, PPFIA4, RHOD, MYCBP2, MICALL2, SINHCAF, PNN, EIF4G3, PDZRN4, RAB3B, WWP2, HSPA12B, C9orf72, TTYH3, GHRH, ADCY7, PLEKHG4, COX6A1, ADGRE2, ECHDC1, XRCC3, LHX8, IRF2BPL, NFAM1, GALNT3, OR1D5, AHDC1, CRYGN, ITGB6, TEX14, TRAF4, HMG20A, PRDX4, CABLES1, KCNN1, PDZK1IP1, ZNF682, CSF1, SMC2, MAP2K6, FREY1, EPS8L3, CXXC5, TMEM253, ARB2A, SHISA3, LDLRAD3, ELOVL5, RAB38, OXER1, DNAJC1, THNSL2, TRHDE, DOCK3, CHD6, CEP192, NAA30, TMEM174, ZNF703, RPP25, TRIM71, TBC1D22A, RAB44, INSYN2A, DOK7, ZMYND8, F2RL1, PMAIP1, PTMA, ATG4C, PSD4, MRPL33, CAMKV, ATP1A4, USP10, NUDT14, TLK1, TSPAN9, VNN2, GLS, GTF2IRD1, LRFN5, MACF1, MAOA, ACTR3B, EMILIN3, FIBCD1, LPCAT1, ARHGAP42, TRAPPC10, DIDO1, SPATA2, PROC, CFAP53, CHRNA1, SELENOW, DYNC2H1, TTC17, REXO1, IGSF8, PUM3, AXIN1, KLHL7, FAM20B, LASP1, NUAK2, SSTR1, TP73, ZBTB8B, C6orf132, GSG1L, HIP1, TRIM56, ZMIZ1, TPH2, YY1, DAD1, RETREG1, TEAD1, TNNC1, RBPMS, MYO1B, RAB3GAP2, C20orf203, C16orf95
Column: 41556_2025_1767_MOESM3_ESM.xlsx-Table2-Unnamed_10

Paper: PMC12527910 (part 1 of 5)
